Paper: PMC13564644
Source: Rummagene, which extracts columns of genes from supplementary tables. Genes are given as human symbols even where the study used another organism, and not in the table's order.

Column: v1.xml-Table_3-Genes
Genes (8): COL1A1 COL1A2 COL3A1 DCN GAPDH IGF2 IGFN1 MYOC
